Paper: PMC3611750
Gene lists read by software from the paper's tables and supplementary files (Rummagene). Names were converted to human gene symbols, whatever the organism studied; row order is not kept.

Column: cln-68-03-297.nxml--Gene_symbol
Caption: The expression level of 13 genes (**Table 1**)  Assay identifiers (IDs) used for qRT-PCRCASP2CASP3CASP7CASP9BBC3 (PUMA)BAK1BAXMDM2PMAIP1 (NOXA)B2MCDKN1A (p21)TP53APAF1CYC1 (cytochrome-c)
Genes (10): CASP9, MDM2, APAF1, BAX, B2M, BAK1, TP53, CASP3, CASP7, CASP2
